Source: Rummagene, which extracts columns of genes from supplementary tables. Genes are given as human symbols even where the study used another organism, and not in the table's order.

Genes (317): EIF1AY WDR19 CD52 S100A12 MITD1 CTSW ZCCHC7 PTEN RNFT1 ZMYM1 LRRN3 PFDN5 TMEM158 RBM12B GCA NKG7 CPD SS18L1 PTBP2 BNIP3L ASNSD1 TMCO6 CXCR3 DUS3L CLEC12A PPP1CB RAB8B IFITM3 PPA2 TTC16 ZNF26 RPRD1A SSR1 ACTR6 DOCK11 CGRRF1 VBP1 FAR1 GMFB CAB39 GZMH OGT TMX1 BAZ2B LSM3 CAPZA2 TRAM1 ZUP1 ACBD3 SPOCK2 CD7 LY96 CRIPT AP1S2 TP53INP1 IL2RB EOMES ARPC5 DOCK5 FBXO11 FHIP2A PTGDS FCHO2 ITGAL CDKN1C MAP1S RCOR3 FBXO4 ARHGDIA CPNE8 CD3E UBL3 OXR1 LTF TBCE NRGN GPR15 HDC TMEM123 AZIN1 SLC35A1 CMPK1 ZNF586 ZDHHC17 RPS4Y1 FAM117B FKBP8 HBD SMAD5 RBX1 NFXL1 COXFA4 ACAT1 FYN ITGAV ZNF25 PACS1 GNLY RGS18 RBM15 DPM1 GLRX EXOC6 ATP8B4 CHURC1 HSPB1 RPS24 CLDND1 AHSP LMBRD1 ACRBP BCL2L1 SCAMP1 FEM1C PCMT1 S100A8 ACAP2 CCL5 CTSK GLG1 LLGL1 MCEE MRPS18C BTAF1 ZBED5 ARG1 NFKBIZ SCML1 GZMM BTF3L4 CLEC4A PPIL3 ANXA3 CREG1 CDC40 RHOT1 RPLP0 FAM76B MED25 PRPF8 LYZ ANGEL2 PCNP ACD TLR10 RENBP HINT1 CYP1B1 FAM110A GP9 MFN1 HPSE IRF3 COBLL1 LRP10 IFNGR1 LAG3 POLR2A NDUFB3 NUP42 ARGLU1 ZDHHC23 SKAP2 CARNS1 RAB10 RPL15 CCPG1 PAPOLA GPR160 TMED7 SLC22A15 RPAIN CMTM6 ACSL4 RAD9A WDFY1 PHF20L1 SLC38A2 RAP2A CLIC3 VPS29 NSMAF CD48 CD160 NAB1 TMEM144 GDI2 SNX16 DPY19L4 PGGT1B AQP10 RASGRP3 VCAN PTGS2 ICOS DEK DSC2 STK17B RPS15A ANKRD49 ASCC2 SLC38A6 ZNF281 COX7A2 TMEM71 ACTR2 PID1 TMEM126B RASA1 CLDN5 STAG2 UCP2 CD58 ACTN4 ALOX12 SAMSN1 LONRF1 GALC PEX2 RSBN1 PJA2 UHMK1 PLEKHF1 RAB31 CKLF LY6E ITGAE FBXO33 BNIP2 CGGBP1 ANXA1 DCUN1D4 SMOX GASK1B TMCO1 TPT1 F5 OSBPL5 SRSF6 ATP5F1C ABCA1 ZNF600 PROK2 RB1CC1 PSMA4 ATP7A TLR8 KCTD13 CYB5R4 MTMR6 REEP5 RPL23 SH3BGRL FOXN2 PVRIG PPP2R5A RPS27L CIAO2A GNA13 OSBPL8 SMARCC2 DPY30 JUP GZMB GOLGA7 SLC44A1 ZMPSTE24 GPBAR1 DCP2 PLXNA3 PRKAR1A PRMT2IP ALCAM LPAR6 ZBTB33 RPL31 PPP1CC BMI1 UBA1 COMMD3 SPRYD3 ZNF800 CAMP ESAM OSBP2 NAP1L1 SPTAN1 ANKRD12 UQCRQ ZNF683 CNIH4 TFRC PLCB2 RSL24D1 KLHL2 ESYT1 S1PR5 STYX OSBPL7 TPM2 GAPT MS4A6A TMEM86B SUZ12 ATP6V1G1 TAX1BP1 MYNN ELANE YPEL5 NIN SUB1 SRPK1 TMED5 GRINA DENND1C PRF1 TLR6
Column: Data_Sheet_6.XLSX-key_genes-Key_genes
Caption: (CAMs),’ ‘toll-like receptor signaling pathway,’ ‘platelet activation,’ ‘oxidative phosphorylation,’ and ‘apoptosis’ (Figure 5A and **Supplementary Table S5**)  Click here for additional data file

Genes (319): ZBTB33 ZUP1 SRSF6 ATP8B4 ZMYM1 GLRX GMFB SCML1 ASCC2 SKAP2 CRIPT PSMA4 HDC CDKN1C AQP10 TRAM1 LRP10 EOMES DCP2 FEM1C DENND1C YPEL5 ZNF800 RAB31 MYNN PLCB2 HPSE CGGBP1 RASA1 LY96 PPP2R5A EXOC6 RB1CC1 ACTR6 RCOR3 CLIC3 GRINA DPY30 SH3BGRL ANXA3 MRPS18C GPR15 GOLGA7 TMEM158 ZDHHC23 NAP1L1 CIAO2A ACBD3 OSBPL8 LTF SLC44A1 ANGEL2 TAX1BP1 RPL23 PTEN ZNF586 GCA LRRN3 ARGLU1 PTBP2 ATP5F1C VBP1 FAM76B TMEM126B BNIP2 RPS4Y1 LSM3 SPTAN1 STK17B ALCAM RPL15 FAR1 MITD1 MCEE RNFT1 RGS18 GZMB POLR2A PROK2 NFXL1 STAG2 DPM1 CD48 RPLP0 CPNE8 MED25 MTMR6 COBLL1 SMAD5 MAP1S RENBP KLHL2 CARNS1 DPY19L4 GASK1B BTAF1 COXFA4 LPAR6 TMED7 TMEM86B COX7A2 BNIP3L PCNP PHF20L1 FHIP2A SLC38A6 SSR1 CD7 PVRIG CAB39 SUB1 PPIL3 TTC16 TLR10 UCP2 CMPK1 CD3E CTSW PGGT1B MFN1 PFDN5 GALC GPR160 HBD PEX2 GDI2 SLC35A1 GZMH CHURC1 ALOX12 SPRYD3 FAM110A RBX1 UBL3 OSBP2 OSBPL7 BMI1 ITGAV ACSL4 ZCCHC7 VPS29 RSL24D1 HINT1 ACD SUZ12 ASNSD1 CD52 DOCK5 S1PR5 TMED5 ANKRD12 WDFY1 TMX1 ARG1 CPD LAG3 TFRC AHSP TMEM123 FCHO2 OXR1 SMARCC2 IRF3 DEK PAPOLA UHMK1 TMCO1 COX7B RPL31 OGT RBM15 RPRD1A F5 NKG7 FKBP8 ANXA1 S100A12 TPT1 WDR19 CYB5R4 ZMPSTE24 DUS3L CCPG1 HSPB1 PID1 PPA2 SLC38A2 IFITM3 KCTD13 CXCR3 RSBN1 CKLF CAPZA2 CDC40 TMEM144 RASGRP3 BTF3L4 LYZ ARPC5 NAB1 RPS15A ZNF281 PPP1CB RAB10 PPP2R1A PTGDS GAPT ITGAE TLR6 MS4A6A LLGL1 NSMAF TBCE TPM2 PTGS2 PRPF8 ICOS RPS24 DOCK11 BCL2L1 FAM117B ACAT1 ZNF600 PPP1CC TMEM71 ARHGDIA EIF1AY COMMD3 SRPK1 NRGN ZDHHC17 SMOX ITGAL CLEC4A PRKAR1A GP9 FOXN2 PCMT1 TMCO6 ABCA1 ESYT1 ZNF26 NUP42 SCAMP1 AP1S2 DSC2 TP53INP1 RHOT1 LMBRD1 REEP5 CMTM6 PJA2 UBA1 LONRF1 ACTR2 ACAP2 RAP2A DCUN1D4 CGRRF1 GNLY UQCRQ CLDND1 SPOCK2 CAMP FBXO11 RAB8B RPS27L SLC22A15 PACS1 RBM12B CYP1B1 JUP ATP6V1G1 AZIN1 CD58 ESAM ACTN4 ATP7A IL2RB GNA13 CLEC12A CNIH4 CREG1 PRF1 CLDN5 OSBPL5 FBXO33 RAD9A S100A8 PLEKHF1 PRMT2IP VCAN FBXO4 GZMM CD160 RPAIN NIN GLG1 SAMSN1 SS18L1 BAZ2B ELANE SNX16 NFKBIZ IFNGR1 TLR8 PLXNA3 ACRBP CCL5 NDUFB3 FYN STYX ZNF683 ANKRD49 LY6E ZBED5 ZNF25 CTSK GPBAR1
Column: Data_Sheet_5.XLSX-DEGs-Symbol
Caption: cyan module of WGCNA. Finally, 317 schizophrenia-related key genes were obtained (Figure 4C and **Supplementary Table S4**)  Click here for additional data file

Paper: PMC10568181 (part 2 of 2)
